Gene lists read by software from the paper's tables and supplementary files (Rummagene). Names were converted to human gene symbols, whatever the organism studied; row order is not kept.

Genes (29): B3GLCT BABAM1 CDKN1A CLTA DEDD2 EIF1 EMC3 ERAL1 GRIPAP1 GUSB HSPA8 KMT5B MACO1 MTMR3 NDUFA11 NME1-NME2 PRTFDC1 RAB11A RAB5A SLC25A23 SLC3A2 SMOX STOM TFE3 TMED3 TMEM14C TSPAN14 TUBA1B ZFYVE1
Column: ddp397.nxml--Gene_symbol
Caption: one and two to select expression traits for future eQTL mapping. We examined the **2**  Thirty-two candidate genes for mapping brain eQTL in peripheral bloodTMEM14CB3GALTLGUSBTMED3BAT1TMEM111TUBA1BTMEM57DEDD2CDKN1ASUV420H1PRTFDC1C19orf62SLC25A23ZFYVE1ERAL1SLC3A2STOMGRIPAP1SMOXTSPAN14TFE3RAB5ARAB11ALOC389541MTMR3LOC440589NME1-NME2HSPA8EIF1NDUFA11CLTA

Paper: PMC2766297
